Paper: PMC6336804
Source: Rummagene, which extracts columns of genes from supplementary tables. Genes are given as human symbols even where the study used another organism, and not in the table's order.

Column: 41598_2018_37490_MOESM1_ESM.docx-0-S3
Caption: Western blot result of purified recombinant HpIMPDH. Full-length blots/gels are presented in Supplementary Fig. **S15**  Supporting information
Genes (12): RPS18, RPS21, RPS15, RPS16, RPS20, RPS23, RPS17, RPS24, RPS25, RPS5, RPS13, RPS19
